Paper: PMC3972102
Source: Rummagene, which extracts columns of genes from supplementary tables. Genes are given as human symbols even where the study used another organism, and not in the table's order.

Column: pone.0093445.s003.xlsx-Sheet1-Unnamed_1; pone.0093445.s005.xlsx-Table_S3-Unnamed_1
Caption: downloadable according to the list of sequence accession numbers or web links shown in **Table S1**  Sequence data accession numbers and/or web links of soil metagenomes used in this study.(XLSX)  Click here for additional data file
Genes (20): UBA7 PRB3 F3 F5 DIO2 PPT2 BAG6 C6orf47 MSH5 ACKR2 MAB21L3 CLIC1 GPANK1 F2 ATP5PF F7 CENPX ID1 DIO3 WHR1

Column: pone.0093445.pdf-1-ID
Genes (19): WHR1 DIO3 ATP5PF GPANK1 MAB21L3 ACKR2 F7 F3 UBA7 CENPX DIO2 PRB3 BAG6 F2 C6orf47 MSH5 PPT2 F5 CLIC1
